Gene lists read by software from the paper's tables and supplementary files (Rummagene). Names were converted to human gene symbols, whatever the organism studied; row order is not kept.

Genes (1303): AAK1, AAMP, AASDHPPT, ABCB6, ABCC10, ABHD18, ABI2, ABL2, ACSL1, ACSL3, ACSL4, ACTR1A, ACVR2B, ADAM12, ADAMTS9, ADAR, ADCY2, ADCY3, ADCY6, ADD3, ADH5, ADNP2, ADPRS, AEBP2, AFAP1L1, AFF1, AFG3L2, AGAP1, AGAP2, AGO1, AGO4, AGPAT4, AGPAT5, AGPS, AHCTF1, AHCYL1, AHNAK, AHRR, AIRIM, AK2, AK4, AKAP1, AKAP11, AKT1S1, ALCAM, ALDH3A2, AMMECR1L, ANKFY1, ANKRD10, ANKRD12, ANKRD50, ANKRD52, AP1AR, AP1S1, AP1S2, AP1S3, AP2B1, AP2S1, AP3M1, APAF1, API5, APLN, APOB, AQP1, AREG, ARF1, ARF3, ARFGEF3, ARHGAP12, ARHGAP29, ARHGAP5, ARHGDIA, ARHGEF12, ARHGEF9, ARID5B, ARK2N, ARL4C, ARL5A, ARL5B, ARL8B, ARLN, ARMCX2, ARPC2, ARRB1, ARRDC4, ASB13, ASH1L, ASIC1, ASPH, ASS1, ASXL2, ATG9A, ATOX1, ATP1A2, ATP2B1, ATP2B2, ATP2B4, ATP6AP1, ATP6V1C1, ATP6V1G1, ATRN, ATXN1, ATXN2L, ATXN7L3, AURKB, B3GLCT, B3GNT5, B4GAT1, BACE1, BAMBI, BAZ1B, BCL2, BCL2L2-PABPN1, BCL7A, BCL9, BCL9L, BEND6, BEND7, BHLHE41, BICD2, BIRC2, BIRC6, BMAL2, BNIP2, BPNT2, BRCC3, BRD4, BRD8, BRPF3, BRWD1, BSDC1, BTBD1, BTG2, BUB3, C12orf43, C1orf198, C5, C5orf15, C6orf89, CACNA1E, CACUL1, CALD1, CALM1, CAMK2G, CAMTA1, CANT1, CAP2, CAPRIN1, CAPZA1, CASK, CASTOR2, CAV1, CAV2, CAVIN1, CBFB, CBX2, CCDC117, CCDC144A, CCDC93, CCN1, CCND1, CCND2, CCND3, CCNE1, CCNJ, CCNT1, CCNT2, CCT3, CCT5, CD2AP, CD44, CD46, CD55, CD59, CDC23, CDC25A, CDC25B, CDC42EP1, CDC50A, CDC73, CDCA8, CDH2, CDH5, CDK13, CDK6, CDKN1A, CDKN1B, CDKN2AIP, CDRT4, CDS2, CDV3, CEBPA, CENPA, CENPL, CEP44, CERK, CERS6, CFAP97, CFL1, CFLAR, CGN, CHCHD4, CHD2, CHD3, CHMP3, CHP1, CHRNA2, CHST15, CHUK, CLCN3, CLCN5, CLIP1, CLMP, CLOCK, CMYA5, CNIH1, CNNM3, CNOT1, CNST, COA4, COA5, COL5A3, COPG1, COPS7A, COQ8A, CORO1C, COX10, COX5A, CPOX, CPPED1, CREB3L2, CREB5, CRKL, CRTAP, CRTC2, CSE1L, CSNK1A1, CSPP1, CTDNEP1, CTIF, CTNNA1, CTNNBIP1, CUL4B, CWF19L1, CXCL12, CXCR4, CYB561D1, CYB5D1, CYBRD1, CYP1B1, CYRIB, CYTH1, DAG1, DCAF12, DCAF16, DCAF7, DCAF8, DCTN2, DCTN5, DCUN1D4, DDAH1, DDHD1, DDIT4, DDN, DDX17, DDX19A, DDX21, DDX3X, DDX42, DDX6, DENND1A, DENND4B, DENND5A, DERA, DHCR24, DHCR7, DHX8, DICER1, DIDO1, DLAT, DLC1, DLGAP1, DLST, DMTF1, DNAJB1, DNAJB4, DNAJB5, DNAJC10, DNAJC11, DNAJC13, DNAJC6, DNAJC7, DNM2, DOCK5, DPY19L4, DPYSL3, DSTYK, DUSP3, DUSP4, DUSP6, DVL3, DYNC1LI2, DYNLL2, DYNLT3, DYRK1A, E2F1, EAF1, EDEM1, EDEM3, EGR1, EHD2, EHF, EID2B, EIF1, EIF3A, EIF4A1, EIF4B, EIF4E2, EIF4EBP2, ELAVL2, ELAVL3, ELAVL4, ELL2, ELOVL4, ELOVL5, ELOVL6, EMP1, ENAH, ENC1, EP400, EPB41L1, EPDR1, EPHA7, EPN2, EPS15, ERBB3, ERBIN, ERG28, ERGIC1, ESR1, ESRP1, ETF1, ETV3, EVC, EVI5, EXOC5, EXTL3, EYA3, F2R, FAM107B, FAM120A, FAM168A, FAM168B, FAM169A, FAM20B, FAM219B, FAM222B, FAM3A, FAM47E-STBD1, FAM76B, FAM8A1, FANCE, FBN2, FBXL16, FBXL19, FBXL3, FBXO11, FBXO31, FBXO41, FBXW11, FBXW2, FBXW7, FEM1B, FGF1, FGFBP3, FGFR1OP2, FHIP2A, FJX1, FKBP8, FLOT2, FLRT2, FMNL3, FN1, FNBP1, FOXD1, FOXK1, FOXK2, FOXN2, FOXO3, FOXP2, FOXRED2, FRMD4A, FRMD5, FRS2, FRY, FSTL3, FTSJ3, FUBP3, FURIN, FYTTD1, FZD1, FZD5, GABARAPL2, GALNT4, GAN, GANAB, GAPVD1, GATAD1, GATB, GCC1, GCOM1, GDAP1, GDE1, GFM1, GFOD1, GGA2, GHITM, GJB1, GJC1, GK5, GLI3, GLYR1, GMEB2, GMPPB, GNA12, GNAS, GNE, GNL3L, GNS, GOLGA3, GOLGB1, GOLM2, GOLPH3, GPC4, GPN1, GPR161, GPR176, GPRC5A, GPX7, GRB10, GREM1, GRHL2, GRIA2, GRPEL1, GSE1, GSK3B, GSKIP, GSTM3, GTPBP2, GZF1, H1-0, H3-3B, HACD3, HCFC1, HDHD2, HEATR5A, HECA, HEMK2, HHEX, HIC2, HIF1AN, HINT2, HMGA1, HMGA2, HMGCS1, HNRNPA0, HNRNPA3, HNRNPDL, HNRNPU, HNRNPUL1, HOXA10, HOXA13, HOXC8, HP1BP3, HSDL1, HSP90AA1, HSPG2, HSPH1, HYAL1, HYCC1, HYCC2, HYOU1, IDH1, IDS, IER5, IFNAR2, IGF1R, IGF2BP1, IGF2BP2, IGF2BP3, IGF2R, IGFBP5, IL18BP, IL6ST, ILF3, INHBB, INO80, INO80D, INPP4A, INPP5D, IPO7, IPO8, IRAK1, IRF2BP2, IRF4, ITGAV, ITGB8, ITM2C, ITPR1, ITPRID2, ITPRIPL2, JADE1, JAG1, JAK2, KANSL3, KARS1, KAT6A, KAT7, KCNC2, KCNC4, KCNMA1, KCTD10, KCTD12, KDM2A, KHDRBS1, KHNYN, KIAA1549, KIF13A, KIF1B, KIF3A, KIF3B, KIRREL1, KITLG, KLF10, KLF12, KLF3, KLHL12, KLHL29, KLHL42, KMT2A, KMT2C, KMT2D, KMT5A, KPNA1, KPNA6, KRT19, KRT80, LAMC1, LAMP1, LANCL1, LAPTM4A, LARP1, LARS2, LATS2, LCLAT1, LCOR, LDB3, LDLR, LEMD2, LGALSL, LGR4, LIMCH1, LIN28B, LIPH, LITAF, LMO3, LMO7, LMOD3, LNX2, LONRF1, LPGAT1, LPIN2, LPL, LPP, LRATD1, LRFN4, LRP12, LRP8, LRRTM2, LSAMP, LSG1, LSM12, LTAP1, LTBP1, LTBP4, LTBR, LTO1, LUZP1, M6PR, MACROH2A2, MAFG, MAGT1, MAML1, MAP1B, MAP2, MAP2K6, MAP3K5, MAP3K9, MAP4K5, MAP9, MAPK11, MAPK1IP1L, MAPRE1, MAPRE2, MARCHF6, MAT2A, MAVS, MBNL1, MBTD1, MCAM, MCFD2, MCL1, MCMBP, MCU, MDK, MDM2, MECP2, MED13L, MED21, MED26, MED29, MEF2A, MEF2C, MEF2D, METTL9, MEX3A, MFN2, MFSD6, MID1, MIDEAS, MIEF1, MIER3, MIMS1, MINDY2, MKLN1, MKNK2, MKRN1, MLEC, MLLT3, MLXIP, MMGT1, MMP16, MMS22L, MNMIP1, MNT, MOCS2, MON2, MPC1, MPDU1, MPI, MPZL2, MRPL17, MRPL19, MRPL30, MRPL42, MRPL49, MRPS16, MRPS25, MRPS34, MSL2, MT1X, MTCL2, MTG2, MTMR12, MTMR4, MTPN, MTSS2, MTTP, MTURN, MXD3, MYH9, MYLIP, MYO10, MYO5A, MYO9B, MYORG, MYPOP, NAA40, NABP1, NALF2, NAP1L1, NASP, NBN, NCK2, NCLN, NCOA3, NCR3LG1, NDFIP1, NDFIP2, NDRG2, NDST2, NECAP2, NECTIN1, NEGR1, NEK6, NEMP1, NES, NF2, NFATC3, NFIA, NFIC, NFKBIE, NHSL3, NKAPD1, NMT1, NOLC1, NOP58, NOTCH2, NOVA1, NPTX1, NQO1, NR2F6, NR3C1, NR3C2, NRCAM, NRN1, NRP1, NRP2, NT5C2, NUCKS1, NUDCD3, NUDT16, NUFIP2, NUP210, NXPE3, NXPH4, ODC1, OGT, ONECUT2, OPN3, ORMDL3, OSBP, OSTM1, P4HB, PABIR2, PABPN1, PACS1, PACSIN3, PAG1, PAK2, PALM2AKAP2, PANK3, PAQR9, PCDH9, PCDHGA1, PCDHGA10, PCDHGA11, PCDHGA12, PCDHGA2, PCDHGA3, PCDHGA4, PCDHGA5, PCDHGA6, PCDHGA7, PCDHGA8, PCDHGA9, PCDHGB1, PCDHGB2, PCDHGB3, PCDHGB4, PCDHGB5, PCDHGB6, PCDHGB7, PCDHGC3, PCDHGC4, PCDHGC5, PCGF3, PCMTD2, PDCD10, PDCD6IP, PDE1C, PDE3A, PDE4A, PDGFB, PDHX, PDIA6, PDIK1L, PDLIM5, PDPR, PEA15, PEAK1, PEG10, PELI3, PFKFB2, PGK1, PGRMC2, PHACTR2, PHC3, PHF13, PHF20, PHF23, PHF3, PHF6, PHLDB1, PHLPP2, PI4K2A, PIK3C2B, PIK3R1, PIK3R3, PIM2, PITHD1, PITPNA, PITPNB, PJA2, PKM, PKNOX2, PKP2, PLA2G15, PLAGL2, PLCG1, PLD6, PLP1, PLXNA1, PLXNA2, PMAIP1, PMEPA1, PMP22, PNMA8B, POC1B-GALNT4, POGK, POGZ, POLE3, POLR2K, POLR2M, POLR3F, PON2, POU2F1, POU2F2, PPARA, PPIL4, PPM1F, PPM1K, PPP1CC, PPP1R12C, PPP1R2, PPP2R5D, PPP2R5E, PPP3R1, PPP4R1, PPP6R3, PRDM2, PRELID3B, PREX1, PRKACB, PRKAR1A, PRKCE, PRKCH, PRKCI, PRLR, PROX1, PRPF19, PRPF3, PRPF38B, PRPSAP1, PRRC2C, PRRX1, PSAP, PSD3, PSD4, PSKH1, PSME1, PSMF1, PTAR1, PTDSS1, PTEN, PTP4A1, PTPN11, PTPN18, PTPRJ, PURA, PURB, PVR, QSOX2, RAB11FIP1, RAB11FIP2, RAB12, RAB13, RAB14, RAB1B, RAB22A, RAB27B, RAB30, RAB39B, RAB3GAP1, RAB40B, RAB5C, RAB9A, RABL6, RACGAP1, RAD23B, RAI14, RANBP1, RAP2C, RAPGEF1, RASA2, RASSF2, RASSF3, RB1CC1, RBFOX2, RBM12B, RBM24, RBM39, RBM8A, RBMS1, RBSN, RC3H2, RCOR1, RDH11, RELT, RETREG1, RETREG3, RETSAT, RGS5, RHOBTB3, RHOT1, RHPN1, RICTOR, RILPL2, RIMOC1, RLF, RMND5B, RNF122, RNF145, RNF157, RNF24, RNF34, RNMT, RNPS1, ROR2, RPL13A, RPL22, RPL7L1, RPRD1A, RPS6KA4, RPS6KA5, RPS6KC1, RRAS2, RREB1, RRS1, RSRC2, RTL6, RTL8C, RYR2, SAMD4B, SCAF11, SCARB1, SCARB2, SCD, SCML1, SCN2A, SCN9A, SCRG1, SCRT2, SDHA, SEC24C, SEC24D, SEC61A1, SEL1L, SELENON, SEMA4B, SENP3, SENP5, SEPTIN11, SEPTIN3, SEPTIN9, SERINC3, SERP1, SERPING1, SESN2, SETD5, SFRP1, SFXN2, SFXN3, SFXN5, SGPL1, SGSH, SGTB, SH2B3, SH3BP4, SH3BP5L, SH3PXD2A, SHC1, SIK1, SIN3A, SKI, SKIL, SLC11A2, SLC16A10, SLC17A7, SLC19A2, SLC1A2, SLC22A3, SLC23A2, SLC24A2, SLC25A27, SLC25A29, SLC25A44, SLC25A46, SLC2A3, SLC30A7, SLC31A2, SLC35A2, SLC35B4, SLC37A3, SLC38A1, SLC38A2, SLC39A14, SLC43A3, SLC44A2, SLC45A3, SLC4A1AP, SLC5A3, SLC67A2, SLC6A8, SLC7A1, SLC7A5, SLC9A1, SLC9D1, SLFN5, SLITRK4, SLK, SMAD3, SMAP1, SMARCE1, SMC4, SMCO4, SMCR8, SMG1, SMG5, SMOC1, SMURF2, SNN, SNRK, SNTA1, SNTB2, SNX13, SNX17, SNX18, SNX30, SOCS4, SOCS7, SOD2, SORBS1, SORBS2, SOS1, SOS2, SOWAHC, SOX4, SP1, SPARC, SPATA2, SPCS3, SPIN1, SPINT2, SPN, SPOPL, SPPL3, SPRY4, SPRYD7, SPTLC2, SQSTM1, SRGAP1, SRP72, SRP9, SRPK2, SRSF7, SRSF8, SRXN1, SSR3, STARD13, STARD4, STARD7, STAT6, STBD1, STC2, STIP1, STK35, STMN1, STMN4, STRAP, STX12, STX3, STXBP5, SUCLG2, SUCO, SUGP2, SUPT16H, SUZ12, SVIL, SYNCRIP, SYNPO2L, SYNRG, SYPL1, TAB3, TADA3, TAF2, TAF5, TAOK1, TAOK2, TBC1D14, TBC1D20, TBC1D5, TBC1D9, TBCEL, TBX3, TCF12, TCF3, TCF4, TCF7L1, TCIM, TCP11L1, TEAD1, TEAD3, TENT4A, TENT4B, TENT5A, TET1, TET2, TET3, TEX261, TFAM, TFAP2A, TGFBR2, TGOLN2, THBS1, THBS2, THSD4, THUMPD1, TIMM10B, TIMM17B, TIMMDC1, TIMP2, TLE3, TLE5, TM9SF4, TMCC3, TMED1, TMED5, TMED8, TMED9, TMEFF2, TMEM101, TMEM127, TMEM132B, TMEM164, TMEM170B, TMEM237, TMEM243, TMEM255A, TMEM263, TMEM39A, TMEM87B, TMOD3, TMPO, TMSB10, TMT1A, TMTC3, TNFRSF10D, TNFRSF12A, TNRC6B, TOMM5, TOP1, TOR1AIP1, TOR2A, TOR3A, TP53INP1, TPRA1, TPRG1L, TPT1, TRAF3IP2, TRAK1, TRIAP1, TRIB3, TRIM14, TRIM2, TRIM4, TRIM44, TRIM65, TRMT11, TRPC1, TRPM7, TSN, TSPAN33, TSPAN5, TSPAN6, TSPYL4, TTN, TUSC2, TVP23C-CDRT4, TXNDC12, TXNIP, TXNRD1, TYW3, UBA2, UBA6, UBE2E1, UBE2G1, UBE2G2, UBE2H, UBE2J1, UBE2L6, UBE2R2, UBE2Z, UBLCP1, UBN2, UBP1, UBQLN1, UBQLN4, UFD1, UFL1, UFM1, UGDH, UHMK1, UPF3B, UQCC1, UQCR11, USP14, USP2, USP32, USP37, USP47, VASH1, VASP, VEZT, VGLL4, VHL, VPS13C, VPS26B, VPS37C, VPS41, VPS54, WAC, WASF2, WASF3, WBP2, WDR26, WDR4, WDR55, WDR76, WEE1, WNK1, WSB1, WWC3, XPO1, XPO7, XRCC5, YARS1, YEATS2, YIPF4, YIPF6, YOD1, YWHAG, YWHAH, YWHAZ, YY1, ZBTB21, ZBTB34, ZBTB39, ZBTB7A, ZC2HC1A, ZC3H13, ZC3H4, ZC3H7A, ZCCHC24, ZDHHC16, ZDHHC17, ZDHHC22, ZDHHC7, ZFAND1, ZFHX3, ZFP36, ZFX, ZKSCAN1, ZMIZ1, ZMYND8, ZNF106, ZNF146, ZNF189, ZNF217, ZNF257, ZNF264, ZNF281, ZNF3, ZNF304, ZNF362, ZNF37A, ZNF384, ZNF395, ZNF410, ZNF451, ZNF512B, ZNF629, ZNF638, ZNF655, ZNF708, ZNF740, ZNF770, ZNF862, ZNHIT1, ZNRF3, ZSWIM3, ZWILCH, ZYG11B
Column: 13046_2023_2939_MOESM4_ESM.xlsx-Targrt_mRNAs_of_miR-204-5p-ENCORI

Genes (605): AAK1, AAMP, ABHD18, ABI2, ABL2, ACTR1A, ACVR2B, ADAR, ADH5, AFF1, AFG3L2, AGAP1, AGAP2, AGO1, AGO4, AGPAT5, AGPS, AHCTF1, AHRR, AK2, AK4, AKAP1, ALCAM, AMMECR1L, ANKFY1, ANKRD52, AP1AR, AP1S1, AP1S3, AP2B1, APAF1, APLN, AQP1, ARFGEF3, ARHGAP12, ARHGEF12, ARHGEF9, ARID5B, ARK2N, ARL4C, ARL5A, ARL5B, ARLN, ASH1L, ASIC1, ASPH, ASXL2, ATP1A2, ATP2B1, ATRN, ATXN1, ATXN2L, ATXN7L3, AURKB, B3GLCT, BACE1, BAZ1B, BCL2L2-PABPN1, BCL7A, BCL9, BCL9L, BEND7, BRCC3, BRD4, BRWD1, BSDC1, BTG2, BUB3, C1orf198, CACNA1E, CAMK2G, CANT1, CASK, CAV2, CCDC117, CCN1, CCND2, CCNJ, CCNT1, CCNT2, CD44, CD55, CD59, CDC25A, CDC50A, CDH2, CDK13, CDKN2AIP, CDRT4, CDS2, CDV3, CEBPA, CENPA, CEP44, CFL1, CFLAR, CHD2, CHMP3, CHP1, CHST15, CLCN5, CLMP, CNNM3, COA4, CORO1C, CREB3L2, CREB5, CRTAP, CTDNEP1, CTNNA1, CTNNBIP1, CXCL12, CYB561D1, CYP1B1, CYRIB, DCAF12, DCAF16, DCAF8, DCTN5, DDHD1, DDX17, DDX19A, DDX3X, DDX6, DENND1A, DENND4B, DHCR24, DHCR7, DHX8, DLGAP1, DLST, DNAJB1, DNAJC10, DNAJC7, DNM2, DPYSL3, DSTYK, DUSP3, DUSP4, DUSP6, DYNLL2, DYRK1A, E2F1, EAF1, EDEM1, EGR1, EIF4A1, EIF4E2, EIF4EBP2, ELAVL2, ELAVL4, ELOVL4, ELOVL5, ELOVL6, ENAH, ENC1, EPN2, EPS15, ERG28, ERGIC1, ETF1, ETV3, EXTL3, F2R, FAM120A, FAM168A, FAM168B, FAM219B, FAM3A, FAM47E-STBD1, FBXL19, FBXO41, FBXW11, FBXW2, FEM1B, FGFR1OP2, FJX1, FLRT2, FMNL3, FOXK1, FOXK2, FOXN2, FRMD5, FRY, FSTL3, FURIN, FYTTD1, GAN, GANAB, GAPVD1, GATAD1, GATB, GCOM1, GDE1, GFM1, GJB1, GJC1, GLYR1, GMEB2, GMPPB, GNAS, GNL3L, GOLM2, GPRC5A, GREM1, GSK3B, GSTM3, GTPBP2, H1-0, HACD3, HDHD2, HHEX, HIF1AN, HINT2, HMGA1, HMGA2, HMGCS1, HNRNPA0, HNRNPUL1, HOXA10, HP1BP3, HSDL1, HYCC1, HYOU1, IFNAR2, IGF1R, IGF2BP1, IGF2BP3, IGF2R, IGFBP5, IL18BP, INHBB, INO80, INPP4A, INPP5D, IPO7, IRAK1, ITM2C, ITPRIPL2, JADE1, JAG1, KANSL3, KAT7, KCNMA1, KCTD10, KCTD12, KIAA1549, KIF1B, KIRREL1, KITLG, KLF12, KLF3, KLHL29, KLHL42, KMT2A, KPNA1, KPNA6, LAMC1, LANCL1, LARP1, LCLAT1, LCOR, LMO3, LMOD3, LPGAT1, LPP, LRATD1, LRP12, LRP8, LSG1, LSM12, LTAP1, LTBR, LTO1, LUZP1, MAP2, MAP2K6, MAP3K5, MAP3K9, MAPRE1, MAPRE2, MARCHF6, MBNL1, MBTD1, MCL1, MCU, MDM2, MECP2, MED29, MEF2A, MEF2C, MEF2D, MID1, MIDEAS, MINDY2, MKLN1, MKNK2, MLLT3, MLXIP, MNT, MPI, MRPL19, MRPL30, MRPL42, MRPS16, MRPS25, MSL2, MTCL2, MTMR12, MTSS2, MTTP, MTURN, MXD3, MYH9, MYO10, MYO5A, MYO9B, MYORG, MYPOP, NAA40, NDRG2, NDST2, NECTIN1, NEGR1, NEK6, NES, NF2, NFIA, NHSL3, NMT1, NR3C1, NR3C2, NRN1, NRP2, NUCKS1, NUDCD3, NUDT16, NUFIP2, NXPE3, OGT, ONECUT2, OPN3, ORMDL3, PABPN1, PAG1, PALM2AKAP2, PAQR9, PCDH9, PCDHGA10, PCDHGA11, PCDHGA12, PCDHGA2, PCDHGA3, PCDHGA6, PCDHGA7, PCDHGA8, PCDHGA9, PCDHGB1, PCDHGB2, PCDHGB3, PCDHGB5, PCDHGB6, PCDHGB7, PCDHGC3, PCDHGC4, PCDHGC5, PDE3A, PDIK1L, PDLIM5, PEA15, PEAK1, PEG10, PELI3, PFKFB2, PHC3, PHF13, PHF3, PHF6, PIK3R1, PIK3R3, PITHD1, PKNOX2, PLAGL2, PLP1, PLXNA2, PMEPA1, PMP22, POGK, POGZ, POLR2M, POU2F1, POU2F2, PPARA, PPM1K, PPP1R12C, PPP3R1, PPP6R3, PRDM2, PRELID3B, PRKAR1A, PRLR, PROX1, PRPF19, PRPF3, PRPF38B, PRRX1, PSD3, PSKH1, PSMF1, PTAR1, PTEN, PTPN11, PTPRJ, PURA, PURB, RAB13, RAB27B, RAB30, RAB5C, RAD23B, RAPGEF1, RASA2, RB1CC1, RBFOX2, RBM12B, RBM8A, RBMS1, RBSN, RC3H2, RELT, RETREG3, RETSAT, RGS5, RHOBTB3, RMND5B, RNF145, RNMT, RPS6KA5, RPS6KC1, RTL6, SAMD4B, SCN9A, SCRG1, SCRT2, SEC61A1, SEPTIN3, SEPTIN9, SERINC3, SERP1, SESN2, SFXN3, SFXN5, SGPL1, SH3BP5L, SH3PXD2A, SIK1, SLC16A10, SLC19A2, SLC24A2, SLC30A7, SLC31A2, SLC35B4, SLC38A1, SLC38A2, SLC44A2, SLC5A3, SLC67A2, SLC6A8, SLC7A5, SLC9A1, SLITRK4, SMAD3, SMCR8, SMOC1, SNRK, SNX17, SNX18, SOCS7, SOD2, SORBS1, SORBS2, SOX4, SP1, SPARC, SPIN1, SPINT2, SPN, SPPL3, SPRY4, SPRYD7, SRGAP1, SRSF8, SRXN1, SSR3, STARD7, STBD1, STC2, STIP1, STK35, STMN1, STMN4, STRAP, STX12, STX3, SUGP2, SYNCRIP, SYNRG, TAOK1, TAOK2, TBC1D20, TBC1D5, TBC1D9, TCF4, TCIM, TEAD3, TENT4B, TET2, TET3, TEX261, TGOLN2, THBS2, TIMM10B, TLE3, TLE5, TMCC3, TMED5, TMED8, TMEM101, TMEM127, TMEM132B, TMEM164, TMEM237, TMEM39A, TNFRSF12A, TNRC6B, TOP1, TP53INP1, TPRA1, TPT1, TRAF3IP2, TRIAP1, TRIM14, TRIM44, TRIM65, TSN, TSPAN33, TSPAN6, TSPYL4, TUSC2, TVP23C-CDRT4, TXNIP, TXNRD1, TYW3, UBA2, UBA6, UBE2E1, UBE2H, UBE2Z, UHMK1, UPF3B, UQCC1, USP14, USP2, USP47, VASP, VGLL4, VHL, VPS37C, VPS54, WAC, WASF2, WBP2, WNK1, WSB1, WWC3, XPO7, XRCC5, YIPF4, YIPF6, YWHAG, YWHAZ, YY1, ZBTB21, ZBTB39, ZC2HC1A, ZDHHC17, ZDHHC22, ZFAND1, ZFX, ZKSCAN1, ZMIZ1, ZMYND8, ZNF106, ZNF146, ZNF217, ZNF257, ZNF264, ZNF3, ZNF362, ZNF37A, ZNF395, ZNF512B, ZNF770, ZSWIM3, ZWILCH
Column: 13046_2023_2939_MOESM4_ESM.xlsx-Targrt_mRNAs_of_miR-204-5p-Common_mRNAs_in_miRWalk_and_ENCORI_databases

Paper: PMC10790371
